Paper: PMC9241446 (part 39 of 50)
Source: Rummagene, which extracts columns of genes from supplementary tables. Genes are given as human symbols even where the study used another organism, and not in the table's order.

Column: DataSheet_1.xlsx-Supplementary_file_1-Unnamed_217
Caption: R-packages limma (28) and clusterProfiler (29) respectively. The gene set libraries for GSEA ( **Supplementary File 1**)  Gene set library for GSEA  Click here for additional data file
Genes (108): SP3, CS, BTBD2, IL5RA, LRRC8E, LRP2, SCIN, RPS4X, NTRK2, EME2, TRIM21, ACTA1, SESN2, PDS5A, MAPK1, XRCC6, RPL10L, VDAC3, RPS6KB1, OR1D4, ADCYAP1, NTRK3, HFE, FGF5, SNU13, RND3, BIRC6, PDPK1, ITPR3, ATP6V1E2, S1PR5, TRIM27, SLITRK6, DNAJC6, OGT, SON, GLIS2, CDK5, TRHDE, ZIC2, DSP, SMARCB1, CBY3, RAB38, STK26, SQSTM1, KRAS, NOP56, NOTCH1, CNP, TCF7, TNFRSF10B, HMGA2, CXCL5, AQP1, ALK, GH1, SLITRK4, MAP2K5, SYMPK, RAB35, SFPQ, ABCG1, NIBAN2, CREB5, MUSK, MAD2L1, UBB, FGFR3, MEN1, CUL3, HSP90AA1, THBS1, FLT3, KAT6B, SART3, ENY2, IGL, LEPR, TNFRSF21, MYLK3, BAG6, PBXIP1, CALHM5, CDK3, TP53BP2, CDC25A, ERBB4, RPL35A, BMP3, ERCC3, FBXO5, ZNF677, BCL2L1, CEP290, ZFP36, ACTN3, SALL2, PRLHR, KIF20B, NGF, DCTN1, RNF144A, TRIM69, APOA2, SYNE2, BECN1, POLR2E

Column: DataSheet_1.xlsx-Supplementary_file_1-Unnamed_218
Caption: R-packages limma (28) and clusterProfiler (29) respectively. The gene set libraries for GSEA ( **Supplementary File 1**)  Gene set library for GSEA  Click here for additional data file
Genes (111): GSTT4, UBB, HELB, NPEPPS, SP1, SMURF2, RNF185, AMBN, CDK2, CAMK2G, PIK3R3, BCL6, GCM1, ZNF639, YES1, CALHM6, SALL1, BTBD1, OR10J5, PIK3CD, POLR2F, COPS3, TNFRSF9, TIAM1, DMTF1, SMN1, USP37, HAND2, CSE1L, USP20, OPRK1, TSPAN31, COPB1, GMNN, OR2AJ1, CLU, YAF2, THPO, CASP9, WFS1, CREB5, COL6A5, RASGRP4, ACTN2, BTBD2, TRIM22, BECN2, IMPACT, FAM162A, ABCE1, BMP2K, MAPK3, CDC45, KLHDC8A, BAK1, TRIM21, MED31, DDRGK1, RPL23A, OR2T27, EPHA1, BMP2, ERCC8, NTRK1, CDH13, IQCB1, HDAC2, RPL36A, PPP2R2A, SYF2, DYNLT1, CPNE6, GHSR, CBY1, TRB, TBXA2R, LRTM1, DONSON, TNFRSF1B, SRF, NLGN3, EPAS1, ZNF432, MAP2K7, SESN3, FYRD1, POLR2A, PRKN, EPHB1, LRRC8B, ITGAV, MFN2, NUAK2, BANP, TNFRSF14, FOXF1, LTA, CXCL8, OXSR1, ZNF609, LAMA1, U2AF2, AP1G1, TNFRSF10A, CCNL2, TBX1, RND1, CDIP1, ZNF675, CSK, KRAS

Column: DataSheet_1.xlsx-Supplementary_file_1-Unnamed_219
Caption: R-packages limma (28) and clusterProfiler (29) respectively. The gene set libraries for GSEA ( **Supplementary File 1**)  Gene set library for GSEA  Click here for additional data file
Genes (103): ABL2, NFKB1, C1D, FBXO27, CDC42, TYRO3, UBA1, VPS4A, GPR88, HIKESHI, VIL1, DTX3L, HCRTR1, ZNF311, CLSPN, ZNF639, NTRK1, TPCN2, FST, HRH4, SP7, SLITRK6, PSMD10, OR1D2, CSK, ABL1, LTA, CHUK, STX17, CD300LB, ZNF317, CEP43, POLR2H, STOML2, CCNL1, EIF4H, CAPN3, BTBD3, ITGB7, CSHL1, COPS2, BAK1, PIK3CG, ANAPC5, MAX, GSK3A, TP63, CTNNBL1, SLAMF1, SP3, FOXO4, MTCH1, GOSR1, UBD, RB1CC1, MIEN1, UBC, CR1, ACVR1B, CGAS, MMP24, LRTM2, POLR2B, FYN, ERBB2, CCNK, VDAC2, APOA5, ABCG4, PDCD10, HHEX, TRIM28, SALL3, RAB27A, ARL3, PSMD11, KL, MCF2L, CUL2, CPPED1, CDK5, TNFRSF4, MAD2L2, PDCD6, BMP2, KLHDC8B, DDX27, PTPN23, SMARCD1, CDK6, TMEM127, MED30, ILF2, NUS1, RND2, NGF, RNF34, CRADD, IL3RA, VSTM5, PLG, CCL2, RPL10A

Column: DataSheet_1.xlsx-Supplementary_file_1-Unnamed_220
Caption: R-packages limma (28) and clusterProfiler (29) respectively. The gene set libraries for GSEA ( **Supplementary File 1**)  Gene set library for GSEA  Click here for additional data file
Genes (103): VCL, UBC, ADGRE5, NCOA3, PSMD13, KDR, IL6, MEN1, PIK3CB, TNFRSF8, ITGAM, DDX5, OR2A7, LRP1, GPER1, IMMP2L, SCARB2, SMURF1, BCL3, EGFR, KATNB1, PIM2, YWHAB, IL13RA1, TRIM69, LRRC8C, LRRK2, DVL2, VDAC1, BEND3, RITA1, MELTF, CUL1, EPHB1, BAHD1, PHKG2, FBXL2, MTOR, UBA52, KDM3A, WDR3, USH1C, TFB2M, POLG2, SLC38A9, BCL6, FYN, MMP9, SLC28A3, IFNW1, APOA4, OGT, UBXN2B, U2AF1, INSR, TRA2A, USP36, PDPN, CLCN7, FGF6, VPS4B, AGRN, SPRY2, ACTN1, UNC5B, PLAAT3, PIK3CD, PDPK1, LURAP1, CEP250, KSR1, PSMD12, ZNF552, CD300LD, NDUFA7, WHR1, MMP26, OR2F2, RIDA, TRIM22, BCAS2, BCL2, NRCAM, MGRN1, CCL7, DDIT3, GALNT11, DSP, PKM, BTBD1, CCNH, CEP290, CCL1, GABRG1, F2R, RPSA, FMR1, CSMD1, PIK3R2, BUD13, SALL4, EIF5A2, KLHL12

Column: DataSheet_1.xlsx-Supplementary_file_1-Unnamed_221
Caption: R-packages limma (28) and clusterProfiler (29) respectively. The gene set libraries for GSEA ( **Supplementary File 1**)  Gene set library for GSEA  Click here for additional data file
Genes (101): RHOA, OR2F1, MADCAM1, SMARCD2, MET, FUZ, RAB41, NOB1, FYN, LRP6, MGME1, FIP1L1, CHUK, POLR2A, TIE1, XRCC5, PIK3CB, SPEN, AGAP3, LMBR1L, CLCN6, FRZB, ZNF879, KHDRBS1, CCL5, ZNF678, PNMA5, RBM22, SRY, APOA1, ITGA6, DLX1, CALCOCO1, NOP56, JUP, FBXL3, HTR3D, TIGIT, NTSR1, CDC25C, ZNF672, OR2A5, USP38, UBB, SOD1, VIPR1, MED30, TNF, IL13RA2, ZAP70, ITPR1, TLK2, TBC1D14, GPER1, ATP7B, ANK3, EPHB2, FBXO22, CSF1R, FGF7, TNFRSF18, POLE, NFKB1, SFMBT1, ITGAL, KLHL38, ANGPT1, MYD88, SLC28A2, SCG2, CASP2, NDP, XCL2, CSMD2, GAPDH, PMAIP1, GOSR2, STX19, ITGAM, ADRA2C, RAB23, IRGM, MTOR, FRK, FGFR2, IGF1, VDR, ALB, RABGGTB, CHIT1, KRAS, TRIM71, CBLL2, MAPK1, COL6A6, CHD8, EFL1, EPHB6, SH3BP4, USP37, MMP25

Column: DataSheet_1.xlsx-Supplementary_file_1-Unnamed_222
Caption: R-packages limma (28) and clusterProfiler (29) respectively. The gene set libraries for GSEA ( **Supplementary File 1**)  Gene set library for GSEA  Click here for additional data file
Genes (106): GSTT2, PIK3CD, BFAR, VDAC1, SMCR8, HMGN5, HDAC6, ITGB2, ZNF551, TLK1, NGF, TNFRSF25, RPL10A, FLT3LG, P2RY1, BTBD3, HIKESHI, ATP7A, ZNF436, POLR2K, PTK2B, TRAF6, DDX27, COPS8, XCL1, MDM2, BDKRB2, RFC4, OR5L2, HHEX, ABLIM1, PLA2G10, AGAP2, ZFP91, CCL8, NFE2L1, PIP, RAD9A, HSP90B1, PSMD10, PTK6, OR13A1, LCK, ZKSCAN3, USP39, CNBP, CST6, FYN, ACAN, AAMDC, EIF2D, CLCN5, HDAC9, CDC45, IGF1, ZNF418, HTR3E, MYOD1, UBD, PHB1, NRG1, ISLR, ABL1, TRIM68, FBXO5, NELFE, DDX17, ABCG5, DLX2, STX10, L3MBTL1, SCGB3A1, PCDH1, FGR, ZNF431, EPS8L1, KPNB1, RHOH, RASGRP1, LRRK2, ADRA2B, KCTD13, CEMIP, RWDD1, FBXO21, RBBP4, UBE2D3, FBXL5, PNMA3, LRP5, SMARCD3, POLR2C, SCRT2, PSMD12, ACKR3, KIF3C, CPPED1, ATP6V0E1, XRCC6, AKT1S1, RAG1, CD300LF, PPM1A, NELFA, EEF1A2, ECT2

Column: DataSheet_1.xlsx-Supplementary_file_1-Unnamed_223
Caption: R-packages limma (28) and clusterProfiler (29) respectively. The gene set libraries for GSEA ( **Supplementary File 1**)  Gene set library for GSEA  Click here for additional data file
Genes (107): KDM3B, EPS8L2, SSTR1, CD300LG, IGF2, ITGA9, LRP8, KLF4, RHOF, NEK4, MET, CDC40, HAUS8, ZNF793, RAD9B, SRRM4, STUB1, ZC3H6, ZFP28, STX7, DVL3, ADRA2A, POLR2L, IFNG, NF2, KMT5A, GGA1, RPL35A, PLD2, OR10AD1, UBP1, PAPOLA, NOTCH1, CEP131, CBY3, ADORA2B, HTR3B, CCL3, CBFB, BCL3, SRC, SNRK, BLNK, USP32, TNFRSF19, NOD2, SFRP4, PKM, CSTF2, MCHR1, KANK2, DCTN1, DTX3L, RPS4X, ABCG2, BOK, CHI3L1, GGT1, NFE2L2, CASP8, WDR3, YAF2, CMC4, NFKB2, RBBP4, DDRGK1, ADGRB1, PLD4, CCL2, BMF, ADAMTS5, SCG3, MUSK, CELF1, CHUK, MEN1, HJV, SHC1, RNF175, FGF8, RFC5, NRCAM, KIF3B, STK10, PARVA, PAF1, RPL7A, OR2A4, IL7R, CCNC, SPRY1, NFASC, LCK, BCL2L1, POLR2B, MT3, RNF38, PUF60, PLAG1, PTPRZ1, PSMD13, SBK2, SLC26A9, ABLIM3, GSTT1, HNF1B, COPS5

Column: DataSheet_1.xlsx-Supplementary_file_1-Unnamed_224
Caption: R-packages limma (28) and clusterProfiler (29) respectively. The gene set libraries for GSEA ( **Supplementary File 1**)  Gene set library for GSEA  Click here for additional data file
Genes (103): MAPK7, NOB1, PTK2, PORCN, MBP, CD151, MST1R, CCL7, BMS1, SFRP2, RHOG, STX12, ECT2, HTR3C, CEP152, RFC4, KMT2A, EPHB6, INSR, ATP13A5, CCNT2, JUP, CSK, CSF1R, SMARCA2, BRAT1, DUSP26, STX6, FGF9, IP6K2, BNC1, UBXN2A, ATP5MC3, CHIT1, NELFB, RPL37A, DDX46, AJUBA, TTR, USP38, TNIP1, TMEM219, SLC26A9, BCL2, RBBP7, CLN5, BIRC5, CHRNB1, INSL3, UBE2M, TAC4, U2SURP, TRIM28, PFKL, ANKZF1, EPS8L3, CTBP1, EEF1A1, DCLK1, BCL2L2, GGA3, TBX3, GDF1, MOAP1, RPL23A, NFE2L3, OR2A2, RORB, TNFAIP3, RB1CC1, ANK2, TYRO3, OR5L1, RLN3, POLR2D, FGF1, FIP1L1, ZNF630, CREB5, NRG2, PLD1, ASAP1, KIF3A, SHC1, CPA6, P2RX5, ZNF792, FLT1, ITGB1, UBA52, CASP9, MFN2, IFI16, RFC2, IFNLR1, ANG, ALK, SCLT1, CTCFL, SLC25A5, FBXL7, PSMD14, CXADR

Column: DataSheet_1.xlsx-Supplementary_file_1-Unnamed_225
Caption: R-packages limma (28) and clusterProfiler (29) respectively. The gene set libraries for GSEA ( **Supplementary File 1**)  Gene set library for GSEA  Click here for additional data file
Genes (102): LTK, MYL12A, ZC3H4, NCKAP1, PTPN23, CHRD, CCL5, HTR3A, UBE2D1, FYN, DHX36, CSNK1G1, EPHB3, VPS26C, LCN2, ATP5MC2, STX11, KPNB1, AAMP, HIP1R, TRIM28, GDF3, CCNT1, UNC79, DNM1L, TRIM22, STK11, DDHD2, RPL10A, CRK, USP33, IRS1, NF2, CDK6, CUL3, PEX14, PSMD12, GALP, CDK9, KRAS, POLR2C, POLE2, CCL3L1, DCUN1D4, CIRSR, CBY1, ZNF677, VSTM2A, AGAP1, EGR3, DLX1, DUX1, RAB10, GRIA4, OR14L1, RHOD, FLT1, TBC1D15, VAPA, ZNF235, ADORA3, KBTBD12, ITPK1, TMBIM6, SFRP1, TNFRSF14, NMUR2, ALB, SCRT1, SPTB, ZNF670, DLX4, RAB1A, FOXM1, FGF2, ADAMTS3, DDX41, SH3BP4, QRSL1, RAF1, APC2, RFC5, TEKT1, FNIP2, NINJ1, DTX3L, GGA1, TGFBR1, TP73, AP4M1, ZNF622, CASP3, PIANP, RFC3, SNRNP40, ITGAL, BRSK1, FOXJ1, SSTR2, POLR2E, HSPA5, OR6N1

Column: DataSheet_1.xlsx-Supplementary_file_1-Unnamed_226
Caption: R-packages limma (28) and clusterProfiler (29) respectively. The gene set libraries for GSEA ( **Supplementary File 1**)  Gene set library for GSEA  Click here for additional data file
Genes (102): BMPR2, PTPN22, CX3CL1, GGA2, CELF1, WASF1, RAB28, VAC14, ATP5MC1, EVI2B, FLT3, TAC1, POLE3, ADAMTS4, VAV1, RPS3, DHX57, CPE, DCAF13, CPA5, ITSN1, CSNK1G3, TSPAN14, MAGEL2, EIF4EBP1, NEURL1, STPG1, LTK, UBE3A, EPHA2, SNRPA1, SHC1, ZNF790, P2RX7, CBLN1, DTX3L, NOS1AP, HTR2B, RNF168, FSCN1, SMURF2, PYHIN1, TNFRSF1A, FNIP1, ZC3H8, TNFSF18, DYNLT2B, APC2, RPS4X, RFC2, VCP, CDK8, MIF, SPTB, NTF3, LTF, CSNK1D, HDAC7, ZNF841, CCL4, MMP9, FGF3, B3GALT1, USP32, RLN1, WDR91, NFASC, TNFRSF25, EREG, CTNNBL1, H2AC4, ZNF432, SLC26A8, PIK3CD, AQP1, MAP2K6, E2F1, HNF1A, CNKSR1, EPHB2, OR10J1, ZFP92, FLT1, TRA2B, UBE2D3, CD27, UBA52, CHUK, ATP2A1, USP34, IL3, RAB1B, OR51V1, RNPC3, ADAMTS12, GGA3, DCUN1D5, BCL2, GABRG3, NFE2L2, WARS2, PLAU

Column: DataSheet_1.xlsx-Supplementary_file_1-Unnamed_227
Caption: R-packages limma (28) and clusterProfiler (29) respectively. The gene set libraries for GSEA ( **Supplementary File 1**)  Gene set library for GSEA  Click here for additional data file
Genes (101): OR2V2, EDF1, HAS2, RAB23, MRE11, TNKS, PLA2G1B, CSNK1G2, PIK3R2, KBTBD11, BMS1, IL2RB, BLM, APOA1, HCRTR2, PIDD1, FGF4, PFKL, TBC1D12, TTF2, P2RX4, CYP26B1, VPS26C, CPNE1, CLOCK, CYFIP2, GDF2, IL2, PSMD14, VAPA, NMUR1, XBP1, CRKL, ACVR1, HDAC8, GLIS2, APAF1, MAP2K7, TEKT2, PDLIM7, MAPK9, MDM2, CSF1, USP25, UBE2D2, UBE2D1, LRRK2, PRR5, RPS6KB2, VAV2, RPS6KA6, BMP7, GRK2, DLX5, ERC1, ONECUT1, E2F2, XAF1, SP1, EPHA1, TNFRSF1B, HSPD1, SMARCA1, FGF1, HMBOX1, ACTR5, NINJ2, ITGAX, AHI1, SRRT, IZUMO4, RFC3, ZNF311, GOLPH3, FLT3, TAPBP, OR2A1, BLMH, RBM25, MORC3, MED25, MTOR, FLT4, ADRA1D, FNTB, ITGB2, DDX42, RBMS3, PIK3R1, NTRK2, SMURF1, ATP13A4, CTR9, RBM41, POLR2D, ZNF425, DIS3L2, PTGIR, POLR2F, SMARCA4, BMP10

Column: DataSheet_1.xlsx-Supplementary_file_1-Unnamed_228
Caption: R-packages limma (28) and clusterProfiler (29) respectively. The gene set libraries for GSEA ( **Supplementary File 1**)  Gene set library for GSEA  Click here for additional data file
Genes (98): FLT4, PLA2G1B, TULP3, USP33, ERAP1, HR, RAB40A, FOXK2, FOXL2, CRYGD, SNRNP48, RAB10, DCAF13, RER1, EPHA7, UBE3B, SHMT2, LBP, P2RX3, MMP7, MSL2, IMPDH1, CHUK, RPS6KB2, MAP3K14, STX5, ELAVL1, TGFBR2, RHOBTB1, FLT3, TTBK1, SFRP2, OR2V1, TYRO3, VPS4B, ONECUT3, SIAH2, FGF5, IL5, E2F3, POLB, STK16, CHRFAM7A, CCDC85B, CDK7, IFT43, GABRG2, GGA2, RFC1, CCL3, KCTD17, FGF2, VPS36, ALOX15, PPP2R5C, TRIM56, KIAA0586, BCAR1, DUSP22, PDCD10, GRAP, PLEKHG5, SALL1, GRK1, CYGB, JDP2, ANGPT4, ITGB8, GPS1, DCUN1D2, DYRK2, TCHP, NBL1, TTF1, MTOR, RPL7A, MAPK8, POLR2G, MYLK2, CPNE3, CAPN3, ERBB4, NKX6-2, NTRK3, SLC25A29, ADORA2A, GRIA2, HMGA2, NPY5R, CNBP, H2AC6, POLR2E, GDF5, RHOXF1, FOXO6, RHOB, ZNF552, OR4E2

Column: DataSheet_1.xlsx-Supplementary_file_1-Unnamed_229
Caption: R-packages limma (28) and clusterProfiler (29) respectively. The gene set libraries for GSEA ( **Supplementary File 1**)  Gene set library for GSEA  Click here for additional data file
Genes (102): OR10J4, POLR2H, RAB23, POLR2F, E2F4, ZNF749, CRP, ASB14, MAPK3, CORO1C, FOXE1, CDK4, GRIA3, KCNK3, MMP8, SIN3A, CFAP221, LTBR, NHP2, BNIP2, HTR2B, TSPAN14, PPP5C, TARS1, ESS2, ZNF672, ITGAV, FGF6, CORT, EPHA4, IMPDH2, RPS6KB1, PLEKHG2, GLIS1, ZNF423, MLLT6, B3GALT2, IMPACT, NIPBL, TBX1, COL7A1, TRAF6, IFI27, DCUN1D3, USP34, PSMD11, RILP, ALK, MET, ZFP90, IGL, ANGPT2, F2R, IRAK3, ABCE1, NOTCH3, NPHP3, ACVR2B, AXIN1, HTR1F, MYLK3, RPS6KA1, RUNX3, FLT4, FLT3LG, RAB20, FGF3, BMP10, LRRC3C, DRC2, LRWD1, USP35, IGF1, BTK, TBX2, EIF2A, RAB25, DIS3L2, RNF11, ATN1, PSCA, GRK4, FOXL2, TRIM27, MED13L, ITGB3, KLHL35, RAD23B, ZIC1, SYT10, CUL5, JPH4, DDX3X, P2RX2, RBMX, PIK3R5, CCL2, TBC1D13, CUL4B, AHR, RHOC, MIF

Column: DataSheet_1.xlsx-Supplementary_file_1-Unnamed_230
Caption: R-packages limma (28) and clusterProfiler (29) respectively. The gene set libraries for GSEA ( **Supplementary File 1**)  Gene set library for GSEA  Click here for additional data file
Genes (101): SNRPB2, PSMD10, UBR2, CNR1, ONECUT1, RPL7A, SAMHD1, VAPA, E2F1, CUL4A, NPAT, COPE, AXIN2, FLT3LG, NEK1, RAB17, TGFBR1, RTN4, CEBPB, EIF4A3, VAV3, CCL1, BFAR, FXN, SP1, NR4A1, RBBP4, IGFBP6, OR8A1, GRK3, KCNIP2, CPNE6, ELAVL2, NTRK2, RAD23A, IGF1, CREBZF, KLHDC7B, RAB40B, RAB11FIP3, IL6, POLK, TMEM216, PTK2B, GSK3B, NTRK1, SMARCA2, ACKR1, RAB40A, SRGN, DRAP1, PIK3CD, TNFAIP3, TP53, STX4, KCNC4, IGF2, RASA1, VPS35, MAPK1, ZNF551, TNKS, PDE4B, IGF1R, SLC26A4, FOXO4, P2RX1, IGL, EPHB1, E2F5, BIRC2, TNC, RPL10L, NPAS1, DCLK1, THBS1, ZNF746, SDC2, SRC, EPC1, CALCRL, ZNF516, ANGPT1, SCMH1, ATF6B, HTR2C, ITGB7, UBE3C, ERBB2, POLR2G, TYRO3, CRK, IL3, ARRB2, DBNDD1, FGF7, NOVA1, STOX1, SNU13, FMR1, PTEN

Column: DataSheet_1.xlsx-Supplementary_file_1-Unnamed_231
Caption: R-packages limma (28) and clusterProfiler (29) respectively. The gene set libraries for GSEA ( **Supplementary File 1**)  Gene set library for GSEA  Click here for additional data file
Genes (96): SLC24A4, POLR2H, CDK7, HMGA1, FOXK2, BAK1, CALCB, GRK6, ARHGAP4, IL2RA, IGF1R, ZFP37, RAB14, MCFD2, ADORA3, GRB2, MAPK9, MAEL, RCHY1, BMP15, SNU13, ADGRA2, IL1B, INS, PLA2G1B, HIVEP3, SPDYE5, IGF2, RAB29, SLC26A7, MDM4, FLT1, CDC73, MET, PIM2, FYN, NEMF, VPS39, CIITA, ATP6V1A, AP1G1, FER, BDNF, ZNRF1, RAB11FIP4, DCUN1D1, ZNF703, RAMP3, GLRB, DAPK3, BOD1L1, PIAS4, PIR, IFT38, RPL10A, MAPK10, ONECUT2, ARRB2, ZNF793, BMP10, FOXO4, GDF7, RAB21, RRBP1, UBA52, GLIS3, CCNL2, DNM2, CSK, ASB15, TNFRSF1B, IGFBP5, DCAF10, RASA4, GSK3A, ADAMTS9, NTRK3, RAB20, MMP1, POLR2I, ZNF629, USP35, PEX14, PSMD13, ISY1, BNIP3, ERBB3, EPHA3, FGF8, KCND1, CEP43, PTPN22, STX7, HTR1D, RPS6KA3, IMPDH1

Column: DataSheet_1.xlsx-Supplementary_file_1-Unnamed_232
Caption: R-packages limma (28) and clusterProfiler (29) respectively. The gene set libraries for GSEA ( **Supplementary File 1**)  Gene set library for GSEA  Click here for additional data file
Genes (98): MAP2K1, POLR2J, RPS4X, GRIA1, GDF6, TBX2, TBX1, SIK2, YARS2, NHLH2, FGF4, ADRA1A, CCNL1, SCYL2, MNDA, HTR1E, BIRC3, MST1R, TRIM38, TRADD, MMP2, TOPORS, BCL2, FGF9, IMPDH2, STX3, KRAS, NEK2, FGR, ACVR2A, TNFAIP3, IGF2BP3, RPS6KA2, SMARCA4, ZNF624, GZMA, ZKSCAN3, PHACTR4, SATB1, MIA, RAB40B, DAB2, ZNRF2, RHOXF2, SPDYE4, RHOQ, UBE2J2, HMGN5, TPT1, ATP7A, PSMD12, SYT10, MALT1, BAK1, SLC26A6, ASB12, OR4E1, FOXK1, WHAMM, SYNGAP1, RAB40C, LGALS9, FLT3, NPAS2, CRH, PIP5KL1, ADAMTS7, TEKT3, CEP162, ERF, ZNF540, EPHB3, H2BC12, TICRR, CDK1, KDR, GRAP2, HDAC6, HMGB1, PPWD1, HSPA8, FOXK2, DDX23, HTRA2, CCN1, ZNF792, TNIP2, RHOBTB2, DCBLD2, TUSC3, FLCN, PCNP, NOTCH4, SALL2, ATP6V1B1, OR1C1, MAPK9, KCTD12

Column: DataSheet_1.xlsx-Supplementary_file_1-Unnamed_233
Caption: R-packages limma (28) and clusterProfiler (29) respectively. The gene set libraries for GSEA ( **Supplementary File 1**)  Gene set library for GSEA  Click here for additional data file
Genes (97): KNG1, TPR, MMP3, E2F7, SP3, CFAP20, IL1R1, PIM1, IGFBP3, BMP4, C5AR1, TIPIN, ZNF670, TRIM59, FOXO3, CCN1, LAMP2, SMARCC2, SLC25A20, NHLH1, TNFRSF4, STX2, PTX3, TP63, HSPA2, FOXK2, SOS2, DDT, TRIM32, SMARCA5, MLLT3, ASB13, CEP131, GDF9, LRRK2, SMC1A, CHP2, IL2, NGF, CEBPZ, ULK1, ZNF536, FLT4, HTR2A, P2RX1, ANXA11, OR5K4, CHUK, KLHDC7A, DACT3, YBX1, RMND5A, MYO5A, KIRREL3, PLAUR, MAP2K2, TYMS, CUL4A, PTK2, BCL2, RAB21, BST1, RHOT1, NRG4, PSMD14, PDS5B, MAPK8, BPI, SOHLH2, TEKT4, ZNF623, CAMSAP3, HTR1B, GRK5, SAR1B, GRM4, EPHB6, HNRNPA3, RBBP6, CLEC2B, DCLK2, EPHB2, FOXG1, TNIP3, ELAVL4, STOML3, NOTCH1, BNIP1, DACH1, SKP1, ZACN, VTN, POLR2I, MTRF1, ATP6V1B2, SFRP1, UBR5

Column: DataSheet_1.xlsx-Supplementary_file_1-Unnamed_234
Caption: R-packages limma (28) and clusterProfiler (29) respectively. The gene set libraries for GSEA ( **Supplementary File 1**)  Gene set library for GSEA  Click here for additional data file
Genes (96): CATSPER3, NLRC4, EPHA10, TNKS, U2AF2, TRIM44, NCOA3, WWTR1, POLA1, ABCC1, TBC1D16, CRH, DUSP12, SRF, NFE2L2, ASB18, FOXK1, MEN1, DEPDC7, FGF5, ZNF790, ALPK3, CAPZB, PMCH, CDK1, KLHL5, IL1R2, TP53BP1, OR5K3, MAPK8, PIM2, UBA52, MAPK3, RASA2, E2F8, TIAM1, STX4, NCK1, RAB18, EFTUD2, RMND5B, POLR2J, RPS6KA6, NSMCE1, IFT57, PIK3CD, IGF2BP3, WNT2B, PTK2, CD226, SPDYE6, SRC, USP30, BCL3, SFRP1, NFE2L1, RAB14, RNF144B, WDR5, IGFBP5, BMP6, TEKT5, FOLR2, SORL1, ZBTB38, LOC102724594, RAB27A, H2BC11, KNG1, MAFK, EGFR, RNF19B, RAB26, HIF1AN, PDE3A, CCAR2, SUB1, MMP9, NEK3, CUL4B, SALL3, UCP2, BMP2, DCP2, ITGB1, RAB40C, IRAK4, ADGRG3, PDS5A, OPRM1, INHBA, CDC73, PTPN22, CHAC1, HTR2B, SNRNP35

Column: DataSheet_1.xlsx-Supplementary_file_1-Unnamed_235
Caption: R-packages limma (28) and clusterProfiler (29) respectively. The gene set libraries for GSEA ( **Supplementary File 1**)  Gene set library for GSEA  Click here for additional data file
Genes (96): TBX21, MNDA, APH1B, MAPK1, IRGM, RPGR, NPY2R, TGFBR1, STK11, MYLK4, SIK3, ITGB2, CEACAM1, PIK3R1, TNKS, CSF1R, CLCNKB, TXK, NFE2L2, HECTD3, CDC42, DACH2, SOS1, BANK1, SRC, DCUN1D2, MDM2, ATP6V1D, ZBTB33, TRIM16, FOXH1, PODXL, OR11L1, NECTIN1, ZMYND10, INSR, ZNF516, SETDB2, SOHLH1, BMP5, SPOPL, PIM3, SLC9A1, CLEC2D, HSP90B1, RAB24, L1CAM, LRP8, E2F1, IL3RA, IL12RB2, TNFAIP3, KCNK4, ZNF621, PIM1, WARS1, POLA1, SOD1, WHR1, EMC6, ORC6, NCK2, ATP10D, FOLR3, SRRT, USP31, PTK2B, POLA2, PROZ, RHOT1, CALCA, FGF6, PIK3AP1, OR5K2, HTR1A, DUSP19, WWTR1, MAP2K1, PTBP1, DACT1, DDX20, POLR2K, PDPK1, SENP1, NPAT, TRPM4, NUMBL, SMAD6, PRC1, HMGB2, LAMP2, RPL7A, RAB39B, TBC1D17, IL6, DDX42

Column: DataSheet_1.xlsx-Supplementary_file_1-Unnamed_236
Caption: R-packages limma (28) and clusterProfiler (29) respectively. The gene set libraries for GSEA ( **Supplementary File 1**)  Gene set library for GSEA  Click here for additional data file
Genes (91): JMY, IFT46, IGL, KLF4, BECN1, NHERF1, AP1G2, NOTCH2, SSTR3, IL5, RPS3, CCL8, ABL1, CSNK2B, ACOD1, RAB25, NFE2L1, NSMCE4A, IRS1, ASB16, RNF19A, KLC2, NOTCH1, MTCL2, ZFP30, SALL4, CCAR2, LDHA, MAPK1, U2AF1, RAB26, SPART, NFE2L3, RPL7A, BMP1, DDAH1, MTOR, PELP1, POLR2L, XCL1, CCDC28B, FLT1, FKTN, CLCNKA, RASA3, SORL1, APH1A, GRM2, ARTN, ATP8B1, ADRA1B, FYRD1, FGF7, TP53, ARRB1, HELB, METTL14, SCNN1A, STX3, STAT5B, BMP15, WNK3, ACP3, EGR4, SIK1, WNT6, HR, OR5K1, PTEN, NSF, BPI, TNFRSF1A, ADRM1, NTRK2, MCHR1, SLC26A6, HDAC5, PIK3CG, NPAS3, UBR5, NFE2L2, RAB27B, EPHB4, IL10, MYO1E, KDR, USP30, OR5W2, SKP1, NEK4, KLRF1

Column: DataSheet_1.xlsx-Supplementary_file_1-Unnamed_237
Caption: R-packages limma (28) and clusterProfiler (29) respectively. The gene set libraries for GSEA ( **Supplementary File 1**)  Gene set library for GSEA  Click here for additional data file
Genes (90): SSTR4, OR2T10, CSTF2T, IL38, ZNF860, PLRG1, NRROS, NCOA1, TBX3, RAB4B, STK3, GTF2A1, TFDP1, RAB24, CEP290, NPAS4, WNT11, TGFBR2, USP31, HTN1, MAPK3, CXCL8, TAF10, GRM1, UBL4B, HECTD4, PDE4D, POLR2L, ARRB1, IFNE, HDAC3, UBR2, NF1, IRS2, SPOP, XBP1, CEP20, STK11, IRF5, MAX, UBR4, EIF2AK2, SOD1, APP, ITGB2, SMAP1, ATP6V0A4, IRF4, LIMS2, EPHB6, SIAH1, PSMD11, DDIT3, KLC1, ASB17, CDC42, HNRNPA0, NTRK3, CPE, MYO5B, WNK3, CRIPTO, PXN, MAPT, GZMK, TAF1B, EGR1, NIPBL, ROS1, UNC80, RABGGTA, GPR83, CDC123, ZNF429, UXT, RAB18, MUSK, CSNK1A1L, PIK3CD, NFE2L2, AHR, CCDC40, SPN, ATP1A4, BMPR2, SMARCAL1, STK32A, NELFE, IL13RA1, TREM2

Column: DataSheet_1.xlsx-Supplementary_file_1-Unnamed_238
Caption: R-packages limma (28) and clusterProfiler (29) respectively. The gene set libraries for GSEA ( **Supplementary File 1**)  Gene set library for GSEA  Click here for additional data file
Genes (88): ZNF706, IL5RA, FOXN3, PDK4, RAB10, HGS, FOLR3, UBR3, IFT56, TBC1D14, NTS, APOBR, CDK5, PPP1R12A, GRM4, PPP5C, SART1, CLSPN, ZNF549, NLGN4X, RBBP5, ABCB4, PHKG2, CRP, SMARCB1, TRIM44, HTN3, RAB25, FGF8, NCOA6, FOXO4, LIN28B, HARS1, ADRM1, NELFB, PTK2B, EIF2AK1, SHANK3, EGR3, NFE2L3, IL4, BICD2, KCNH1, RBMS1, OR6Y1, SPDYA, CCDC85B, USP44, PANK2, UBL4A, ITGB1, FOXO1, STK4, COMMD1, TRAPPC8, TIAM2, EREG, DDX1, CANT1, PSMD10, NTRK3, SMARCA1, RHOJ, ZFP90, ADRA1A, TNFRSF6B, PIP, SMNDC1, SYMPK, TNFSF13, ASXL2, PHB1, GTF2A2, EGR2, FGR, TBX3, NECTIN2, TRIM25, CCL7, HSP90AA1, CDK1, SSTR5, GPER1, FBXO44, HDAC1, PCNT, DENND3, LASP1

Column: DataSheet_1.xlsx-Supplementary_file_1-Unnamed_239
Caption: R-packages limma (28) and clusterProfiler (29) respectively. The gene set libraries for GSEA ( **Supplementary File 1**)  Gene set library for GSEA  Click here for additional data file
Genes (92): RPS5, FLT3, HSP90AB1, BMP4, RBM5, FSHR, HNRNPA1, ATRX, CDK2, EPAS1, RUVBL1, ENY2, SHMT1, DDX19B, FAN1, FOXO3, STOX1, DCAF11, ITGB3, DRD1, GFY, HPS1, BCL6, EGR4, IFI16, CPD, TNFSF18, MAPK1, ATP6V1C1, HAND1, ZNF548, KSR2, SRC, IL2RA, FGF9, REST, CNGA3, RGCC, YWHAG, TP53RK, ASXL1, NODAL, RNF168, CUL1, RABL2A, PRB3, RPL36A, LANCL2, DNAJA2, NLRC4, LIN7A, NEK1, CCL5, ST8SIA2, TAF10, OR2T11, ACP3, CALCR, LAT, RASA1, MRPS18C, PIK3R6, PSMD13, CASP8, SPAST, ZNF503, CSNK1E, TXNRD3, FOXD1, MIF, NTRK1, TYRO3, PHKG1, MSC, GRM3, CIITA, FOXE3, CDK5, CTNNBL1, ITGB2, FBXO40, NFKB1, KLHL2, SBK2, STX7, SRGAP3, BMPR2, PHF21A, UCP1, MAPK13, ASB10, CEBPB

Column: DataSheet_1.xlsx-Supplementary_file_1-Unnamed_240
Caption: R-packages limma (28) and clusterProfiler (29) respectively. The gene set libraries for GSEA ( **Supplementary File 1**)  Gene set library for GSEA  Click here for additional data file
Genes (90): CREM, CSNK1G1, HUS1B, ASXL2, UBR2, EPHA10, YY2, RASA2, TBX4, MCM4, HDAC2, PANO1, TBC1D14, TFDP2, AMH, SLC36A2, DRD2, ERCC3, APAF1, KSR1, ATP1A3, FBXO41, NEK6, RORC, ITGB2, D2HGDH, MAPK3, EIF4EBP1, ITGAL, IGF1, ZIM2, RABGGTA, MAPK11, NFAT5, WASHC1, OR2T12, SCFD1, ASB11, NT5M, E2F1, P2RX7, KCTD11, TCIRG1, ZFP37, TNFAIP3, XBP1, SHC4, SOS1, OR4D9, ABL1, UBE2R2, NUAK2, FLT1, BCAS2, ZNF324B, TNP1, STX6, BAK1, DDX25, BUB3, THEM4, POU2F2, ARL13B, MRPS18B, ITGB1, ATMIN, SART3, F2R, ARFGAP2, CCNQ, ARHGEF4, MED25, IL2RB, TLK2, TNFRSF21, GRM5, GSK3B, EIF3F, PTGIR, RABL2B, LEPR, SMARCE1, SHC1, HDAC4, BCL11B, ATP6V0A1, ATG4C, BCAS3, KLHL3, OR56A1

Column: DataSheet_1.xlsx-Supplementary_file_1-Unnamed_241
Caption: R-packages limma (28) and clusterProfiler (29) respectively. The gene set libraries for GSEA ( **Supplementary File 1**)  Gene set library for GSEA  Click here for additional data file
Genes (87): LRGUK, OR5B12, VTA1, APELA, TBC1D15, HMGB2, INSM1, ZAP70, IFT52, COLEC12, ZNF789, KLHL4, GRM7, IGF2, RNGTT, ZNF703, TIE1, ASXL1, GSK3A, DDX27, ZFHX3, MIF, NCOA4, MNDA, HMGB1, HMGN5, SRC, CCDC59, TBX1, VPS51, RNF113B, SKIL, ATP6V1C2, LRRC75A, ATG4B, SHARPIN, FOLR2, IL23A, EIF2AK2, YY1, PSMD11, CCL4, CHEK1, CHRFAM7A, LZTS1, UBR1, UBA52, P2RX5, IRAG2, CANT1, SRGAP2, STX7, NF1, E2F1, UBA1, NEK4, CDH2, MCM5, ARL6IP1, ITGA3, CASP6, WNT3, RIOX2, IL7, ARHGEF5, RPL13A, FLT4, FOXF2, TRIM33, MRPS18A, ADPRHL1, OR5H15, IBSP, TMEM115, RORC, CRIPTO, FASLG, IGFBP6, THBS1, BCL11A, MLLT1, TLK1, VPS45, ARFGAP3, GRIA4, NELL1, DLX5

Column: DataSheet_1.xlsx-Supplementary_file_1-Unnamed_242
Caption: R-packages limma (28) and clusterProfiler (29) respectively. The gene set libraries for GSEA ( **Supplementary File 1**)  Gene set library for GSEA  Click here for additional data file
Genes (92): FASLG, BCL2L12, YWHAE, FOLR1, HDAC3, PIK3CD, ATP6V0A2, OTUB1, ITGAM, OR56A5, ATP1A2, SHC1, XRCC6, BMP10, FBXO44, HPS6, NPY5R, SPEN, CDK1, SOS2, E2F6, PA2G4, EIF3F, MAPK1, UBE2G2, TXNRD2, SLC36A1, ERC1, EPHA10, HAND2, DACH1, FGF2, MAP2K1, GDF9, SRRM1, PLA2G1B, TRAPPC8, ZC3H8, CSNK1D, MAP2K6, GPC3, DLG3, SEMA7A, CDC73, CYCS, ATRX, PTK2B, LCK, UBE2Q2, MAGI2, HSP90AB1, ATXN7L3, POLB, OGT, OR5H14, STX6, DDX41, POC1B, SMAP2, NFKBIL1, SMO, POLR2A, RPL35A, ATM, KRAS, CEBPA, ARFGAP1, CHAD, HMGB2, BMP3, ERBB4, OR5AP2, IFIT3, ST8SIA4, IP6K2, TP53, LRRTM2, RAB28, POLR3GL, CASP2, ZNF668, PSMD10, NOS1AP, CAPZB, PSMD12, RPS2, EIF2AK4, IGF1, VEGFA, FHL2, UBA52, ARK2C

Column: DataSheet_1.xlsx-Supplementary_file_1-Unnamed_243
Caption: R-packages limma (28) and clusterProfiler (29) respectively. The gene set libraries for GSEA ( **Supplementary File 1**)  Gene set library for GSEA  Click here for additional data file
Genes (86): TBC1D12, RORA, STX1A, IGF2, P2RX4, CSE1L, ATG4A, MOAP1, ECD, LMTK2, LRRTM3, MON1A, RPL23A, POLR2B, SPG11, TCIRG1, MALT1, ITGA6, RBBP7, VSTM5, PSEN1, ZNF547, HTR1F, RUVBL2, CDC73, MCM6, FOXF1, SUPT3H, ITGAL, SMAD7, RPS3, DLG5, ZNF616, TXNRD1, FOLR2, DEDD, TNFRSF18, UBA52, RIOX1, GPHRA, HDAC5, RHOV, E2F7, HDAC9, LRRC8A, DHX40, TXN, MAPK9, BMP2, OR4D6, SOS1, PKHD1, RAD21, MLLT3, EIF2AK3, ITGA1, PEDS1-UBE2V1, MAGI2, CSNK1G3, NTRK2, SRGAP1, PSMD14, IGFBP3, STAT5B, BTD, OTUB2, ITGB3BP, EPHB1, THPO, CCL3, KLHL5, CHEK2, GLIS1, KCNK3, PDK2, NEK7, BIRC2, CDC40, SEC22A, OR13D1, ATP10A, SRPK2, NOP53, CXCL6, ZBTB38, PSMD13

Column: DataSheet_1.xlsx-Supplementary_file_1-Unnamed_244
Caption: R-packages limma (28) and clusterProfiler (29) respectively. The gene set libraries for GSEA ( **Supplementary File 1**)  Gene set library for GSEA  Click here for additional data file
Genes (85): ERBB2, TBC1D15, OR5B17, ATP1A1, E2F8, MNDA, IL6, WNT6, TNK2, IRAG2, SHC3, DEF6, TRA2A, TAGLN3, DACH2, TMED7-TICAM2, SAP18, MAPK8, NTRK3, XRN2, ZNF615, IFT57, HDAC6, UBE2G1, PSENEN, CCL2, SPP1, FOLR1, TCL1A, NPC1, IL2RG, ARHGEF2, FLT3, GABRG1, ITGAL, OR56A4, VTN, PAPPA2, EGR1, CDC73, ITGA2, ARNT, MYO16, EPHB1, REEP1, ZNF426, TOPBP1, MIEN1, SOS2, PTK2, NPAT, MON1B, FOXM1, MEN1, CEP164, EAF2, FCAR, LPAR1, STX5, MDM2, LONRF2, AVPR2, NCBP2, RASGRF1, P2RX3, FBXO45, DLK1, ANGPT4, DDAH1, MBL2, NRG1, STK38L, RGMB, DCTPP1, U2SURP, SORL1, AGAP3, ITGB2, TRIM35, BECN1, LXN, MLXIPL, OTUB1, CSNK1G2, RBBP8

Column: DataSheet_1.xlsx-Supplementary_file_1-Unnamed_245
Caption: R-packages limma (28) and clusterProfiler (29) respectively. The gene set libraries for GSEA ( **Supplementary File 1**)  Gene set library for GSEA  Click here for additional data file
Genes (85): MSTN, FIP1L1, MAPK3, P2RX2, DVL1, ITGAM, RRAGC, PEDS1-UBE2V1, INSR, USP14, IRAK1, SAMHD1, FBXO40, TRADD, FOXJ3, RABL2B, TNFRSF10D, LONRF3, ACER3, PSMD12, HDAC3, FOXL2, AKAP6, SOS1, XRCC5, ZNF546, SPG21, IGF1, BAG4, GLIS2, RASSF2, CSK, WNT11, UBA52, NR5A2, RAB28, ITM2A, RHOA, EGR2, MERTK, EIF4A2, ZNF385A, SP1, IBSP, KMT5A, OTUB2, TNFAIP1, DLG1, ARID2, FFAR4, TBX1, NUCLEOLIN, RAB12, KCTD6, ATP2C2, ITGB3, HTR1D, SORL1, IL9, TBC1D13, ZNF611, NCBP1, OR4D5, HSP90AA1, TSLIG3A, WDTC1, HTR3D, KLHL1, TSG101, SNRNP40, OPA1, MTCH1, CCL2, MCM7, RNF144B, CASP1, ABCF1, DENR, FLT4, METAP2, CDH13, TTR, PIK3CG, ZFP30, MAGI1

Column: DataSheet_1.xlsx-Supplementary_file_1-Unnamed_246
Caption: R-packages limma (28) and clusterProfiler (29) respectively. The gene set libraries for GSEA ( **Supplementary File 1**)  Gene set library for GSEA  Click here for additional data file
Genes (84): ARHGEF3, RBBP6, RBM14, FYN, COLEC12, ITGAL, ATP2B4, ZNF304, STX4, SFRP1, SOX9, SIM2, BECN1, TP73, DDX3X, SURF1, NPY4R, CDC34, HPS4, HDAC3, HTR1B, RASGRF2, IL3RA, DOC2B, TFB2M, XRCC6, TRAPPC6B, TCL1B, INSM1, TNFRSF10C, NRIP1, TNFRSF14, BTC, SUN2, HNF1B, KBTBD6, CHAD, GM2A, TP53INP1, ETV7, INSRR, LMF1, FGF23, UBR3, ERBB3, DVL2, WHR1, LONRF1, ZNF804A, CBY3, SKOR1, RABGGTB, YWHAE, MKKS, MDM4, DAB2, TRAF6, MTCH2, BPTF, ATP2C1, TBCK, ERCC2, FCGR1A, LEO1, ZNF610, MAML3, DLK2, RFC4, DEXI, FLT4, ERC1, ANGPT2, PIK3CD, CPM, MAPK1, TBC1D12, USP15, IL1A, GLIS3, VCP, CDK6, POLR2C, KBTBD13, SPG21
